Paper: PMC12167776
Source: Rummagene, which extracts columns of genes from supplementary tables. Genes are given as human symbols even where the study used another organism, and not in the table's order.

Column: main.nxml-Table_2-No
Genes (8): C7, C4A, C12orf57, C3, C9, C2, C6, C5
